Paper: PMC12679993
Gene lists read by software from the paper's tables and supplementary files (Rummagene). Names were converted to human gene symbols, whatever the organism studied; row order is not kept.

Column: jem_20250025_tables3.docx-0-Name_of_the_original_protein
Genes (24): AIFM1, ARAF, ATP9B, AZIN1, BYSL, CELF4, CLPTM1L, COL6A3, DYNC1H1, ERBB2, FARSB, GMEB1, HEBP1, HJURP, INPP5B, LANCL1, LPAR1, PCMTD1, PDXDC1, PLPP5, PRKD3, RAP1GAP2, SPSB4, TECPR1
